Gene lists read by software from the paper's tables and supplementary files (Rummagene). Names were converted to human gene symbols, whatever the organism studied; row order is not kept.

Genes (267): CPN2, GPX3, LAMP2, TUBA1B, ENO1, CD44, CLU, FLNA, AFM, C1RL, C3, SERPINA10, C1QA, PROZ, F12, HSP90B1, PROC, SERPIND1, C4BPA, C1QC, FCN3, LPA, CPN1, TLN1, APOL1, LYZ, LDHA, ALDOA, C4BPB, PCYOX1, LUM, PRDX2, C1R, F2, PARVB, LRG1, PRG4, SAA2-SAA4, KRT2, HABP2, NCAM1, HRG, LCAT, KRT9, PZP, CAMP, ITGB3, C7, PVR, FERMT3, SELL, CP, PROCR, SOD3, PEPD, CALML5, FBLN1, FCN2, MBL2, ATP5F1A, CRP, KRT1, VCL, SERPINA3, CAT, APOA2, PFN1, ITIH3, GGH, CPB2, CLEC3B, C16orf46, CD14, TF, S100A9, IGLL5, MST1, CFH, TUBB, CFL1, KLKB1, IGFBP3, HBG2, C9, TMSB4X, ANPEP, SHBG, CTSD, COMP, KRT18, ALB, TTR, IGFALS, SLIT1, GSN, CST3, HBB, VTN, RSU1, HGFAC, MASP2, TGFBI, HPR, RAP1B, PRDX6, GC, CNDP1, ITIH2, SERPINF2, HBA1, S100A8, SSC5D, ECM1, HPX, SERPINF1, APOD, PI16, FGB, PGK1, C4A, KRT78, VCAM1, FCGBP, ITGA2B, THBS1, H4C1, KRT10, FGA, A2M, VWF, SAA1, SERPINA4, KNG1, CFHR3, ITIH1, PLTP, APOC3, CAP1, RNH1, SERPINC1, FGG, LDHB, ATRN, C8A, BCHE, CFD, GP1BA, EFEMP1, VIM, APOF, TFRC, PRDX1, KRT16, IGFBP2, SFTPB, C8B, SERPINA5, HSPA8, SERPINA6, PON1, APOC1, PSME4, ZYX, CFHR4, FKBP15, HSPA6, ENPP2, BPIFB1, FN1, F5, AHSG, C5, F10, PKM, LYVE1, PIGR, A1BG, IGFBP6, F11, AZGP1, GP2, CDH5, APOC4, APCS, QSOX1, ICOSLG, APOA4, C1QB, C1S, PLG, PSMA7, LCP1, MAN1C1, MASP1, MMP9, PPIA, PLXDC2, F9, C4B, OAF, ORM1, HP, SERPINA1, APOM, LGALS3BP, CD5L, C8G, LBP, YWHAZ, KRT7, SELENOP, FCGR3A, MYL6, PROS1, GPLD1, FGL1, ITIH4, BTD, GAPDH, CA1, ORM2, APOB, PPBP, VASN, HSPA5, PON3, C2, TAGLN2, B2M, CA2, DCD, PGLYRP2, C6, CFHR5, CLIC1, APOE, CFHR1, F13A1, SERPINA7, CRTAC1, APOA1, PLEK, HBD, ITGA1, ACTN1, LTF, AGT, CCDC88A, SPP2, SAA2, CETP, GSTO1, F13B, TPM4, MYH9, AMBP, RBP4, HSPD1, ADIPOQ, DBH, SERPING1, APMAP, ICAM1, CFI, FETUB, CAVIN2, APOH
Column: EMMM-13-e12871-s008.xlsx-Plasma_proteome_Großhadern-Gene_names

Genes (396): JCHAIN, CTSZ, PRKCSH, TPM3, TPM4, ENPP7, LOC102724971, C7, NT5E, ATRN, BTD, TFRC, FGB, COMP, CFD, KRT14, F7, A1BG, WASL, TAGLN2, ACTA2, C9, SERPINA7, PPBP, MYH7, DKK3, HPX, ISLR, ZYX, CSTB, GPLD1, PRG4, KRT6A, MAN2A1, ICAM2, FCGBP, AMY2A, VIM, PTPRG, F9, LCP1, CELA3A, PTPRJ, PDIA3, IGFALS, PFN1, ABAT, PCSK9, HBA2, HBG2, CNN1, CD44, PGAM2, HSPA5, MYL1, FABP1, GGH, HABP2, SERPING1, RTL9, ACTB, APOF, ALDOA, ALDOB, SFTPB, VASN, HLA-A, PLG, SAA1, APOD, IGL, SH3BGRL3, MYH9, SPP1, SERPIND1, APMAP, ALB, COL3A1, CHGA, F2, C1QB, HSPB1, ITIH3, LCN2, ICAM1, ANGPTL3, ROBO4, SHBG, LGALS3BP, MARCKS, PROCR, NEO1, ANG, EIF5A, C8G, PSG9, MASP1, AZGP1, CA2, APOM, CA1, H6PD, A2M, LYVE1, APOE, MRC1, APCS, LDHA, TKT, HPR, SELL, APOC4, NRP1, PCYOX1, KLKB1, PON1, OLFM1, FERMT3, ENPP2, LILRA3, C6, SERPINF2, COL18A1, PVR, RPLP2, ARHGEF40, SAA4, APOC3, AOC3, MST1, GSR, TTR, ENO1, CFL1, C1S, P4HB, VSIG4, SELENBP1, S100A7, ADAMTS13, GAPDH, TUBB1, CCDC40, PGLYRP2, PI16, KRT77, PGK1, PF4, SCGB3A1, SERPINA5, CSF1R, TMC8, TEAD1, IGFBP2, C1QC, PLTP, F12, FUCA1, RARRES2, DAG1, S100A8, CRP, ITGB3, HP, HSPA8, CKM, PLEK, TNC, SLC3A2, KRT2, SOD3, ANPEP, SERPINC1, TAGLN, POSTN, GP1BA, COL6A3, SELENOP, C8A, CCL14, IGFBP3, FLNC, BST1, APOA2, PLXDC2, FGG, F5, F13A1, AFM, LPA, KRT1, TUBB, LAMB1, C1RL, BCHE, ATP5F1B, AMBP, PRDX2, HBD, S100A9, SPARC, NUCB1, QSOX1, ERN1, PKM, ACAA2, CLU, CD163, KRT8, GDI2, FCGR3B, CFH, SERPINA11, PTX3, ZG16, PROC, C4BPA, APOH, PLA2G7, TTN, WARS1, GLOD4, THBS4, TPM2, CTBS, APOC1, IGLL1, CPN1, PON3, SPARCL1, ACTN1, PDIA4, PTPRF, HSPD1, CRTAC1, HBB, HSP90B1, TPI1, CTTN, CDH1, GC, CAT, TUBA1C, TF, IL1RAP, PEBP1, TNXB, IGFBP7, MPO, B2M, ECM1, AGT, IGFBP6, PRG2, PNLIP, PTGDS, TCEA3, C2, FGL1, F10, C5, F13B, FLNA, F11, PPIA, MTA2, PROS1, C4B, PARVB, MDH2, GPX3, LAMP2, DBH, APOA1, MBL2, TLN1, HRG, IGFBP4, SERPINA6, CDH13, HSPG2, CFP, COLEC11, VCAM1, ORM1, SVEP1, FBLN1, COL1A2, S100A12, PIGR, KRT9, SERPINA4, FAH, HSPA9, C1QA, FCGR3A, CTSD, OPA1, LOC102723407, YWHAZ, CFI, DPEP2, LNPEP, PROZ, GP5, EFEMP1, PSMA6, TUBA4A, COL1A1, LUM, FETUB, CD5L, SERPINB6, BLVRB, ITIH4, CP, MYL6, SERPINA10, C4A, PRSS2, FN1, CPN2, MCAM, GOT1, VCL, ORM2, CDH5, CETP, SERPINA1, CST3, PRDX6, RBP4, CRISP3, LYZ, C4BPB, CD14, MMP9, ACE, SH3GL3, C1R, KCNN3, LCAT, C8B, LTF, HGFAC, SERPINF1, LRG1, PAPPA2, CFHR1, HELZ2, VWF, FCN3, FGA, LRP1, KNG1, C3, APOL1, GSN, RPS27A, FCN2, CNDP1, CD109, LBP, KRT10, LTBP1, HSP90AA1, REG3A, MMP2, NME1-NME2, VNN1, MASP2, APOA4, SERPINA3, CHI3L1, LOXHD1, LOC102723996, VTN, ITIH1, SAA2, SPP2, CALR, THBS1, MAN1A1, IGK, GSTO1, CPB2, LAMC1, CLEC3B, ITIH2, APOB, SOD2, TGFBI, PEPD, CHL1, AHSG, PAPPA
Column: EMMM-13-e12871-s008.xlsx-plasma_proteome_Hannover-Gene_name

Genes (1216): KRT16, PSMA2, ITGB1, AP2A1, GSTA1, ALB, CIRBP, CALML5, LYN, LAMP2, NAPSA, F13B, HSBP1, FHL1, RPS5, MAP1A, GABARAP, BDH2, CLU, FN3KRP, SPINT1, CLIC1, RALB, IFT25, RPS19, CXCL1, RPS11, PEBP4, ITPA, APOM, GGH, ME1, ADA2, ECHDC1, DAG1, DUSP3, TWF1, ARPC5L, C19orf33, AIF1, FLNA, ACP5, DYNC1LI2, S100A7, CHMP5, CDA, BAIAP2, SHTN1, CTSS, S100A4, PYGL, CST4, LCN1, S100A2, KYNU, GYG1, HEXB, VARS1, NHERF1, PSMC2, PTGES3, CEACAM6, XRCC6, PPP5C, BCAP31, PMM2, ERH, ACTR1B, HMGN5, SERPINB10, TPT1, BLMH, EIF5, S100A8, PYCARD, PRPS1, ATP6V1A, YWHAQ, BIN2, AGA, PIP, BPI, SRSF7, CASP1, TMC5, C4BPA, CBX3, PDIA6, FLII, EHD4, TPP2, CPPED1, PDAP1, VDAC2, PFKL, NAA10, ALDH9A1, FDPS, FKBP3, CLIC4, VSIG4, HLA-C, LTA4H, HDGF, ATOX1, PTPRC, DNAJA1, COX5A, DCD, ALPL, C5, SERPINA3, CDV3, F11R, HNMT, ALDH3B1, PSMC3, CYBB, AKR1C3, BPIFB1, AHNAK, RPS25, SRI, PIR, SERPINB5, SNX3, SFPQ, ECM1, PVR, GM2A, ELOC, CLTB, SPTAN1, ATP1A1, DDB1, RUVBL2, PGLS, HNRNPA0, ADISSP, AIMP1, SNX2, GPC4, CLIC3, RBM3, G6PD, TFRC, ADH1C, APRT, CD55, RUVBL1, COPB1, ITIH2, CSE1L, CPB2, ENSA, PFDN5, RPL12, IDH2, DARS1, C1QC, CAPZB, SERPINA6, TXNRD1, GSTM3, NAPA, GMDS, ACTR1A, C1R, SUSD2, YARS1, SERPINF2, SPTB, MARCKS, PSMD1, PCOLCE, EIF4A1, PSMB3, HNRNPAB, CHIT1, PPA2, CAPZA2, PSMC4, MICAL1, PPP1CA, EEA1, PSMD3, DDX6, HLA-DPA1, ERO1A, NUCB1, SLPI, FAM107B, PSMB4, NCF2, GCLC, TGOLN2, PGM2, MPST, RTCB, STARD10, KLK11, PSMA6, LMAN2, CD47, CST3, LCP1, MAGED2, ARPC1B, STMN1, GDI2, ST6GALNAC1, MX1, USP15, ANXA7, GSN, CAPZA1, ARHGDIB, SNX27, CPNE3, RPL18, RPL10, SELL, MAT2A, HCLS1, RAB10, PUDP, GNPDA1, BCHE, IDI1, NAP1L4, RPS17, RAD23B, ADSS2, KRT72, SNAP23, PSMB10, CSF1R, TUBA1B, FABP4, GPX3, IFIT1, EIF3M, EIF2S2, FTH1, TSTD1, GLO1, COMT, APOA1, SLC25A24, KRT2, GALNT5, IFI35, DNALI1, OSTF1, USP5, PODXL, BANF1, HADHA, PFN1, GMPS, CCT4, LSP1, BTD, PCBP2, NPM1, ANK1, FNTA, PYM1, LIPA, AKR1B10, GPX4, HRG, WFDC2, HSPD1, CAPRIN1, NUDT5, PSMD14, CYFIP1, CRK, VBP1, SUGT1, TXNDC17, CFH, PECAM1, CXCL17, CASP7, GOT2, YWHAH, RPL6, MSMB, LAMP3, MYO1B, PSMB2, RSPH1, DBNL, C4BPB, PLS3, COX4I1, RPS3A, KTN1, MCTS1, ETFA, RABGGTA, FLG, F2, SERPINA1, PFDN2, NYNRIN, SND1, NEO1, HSPA6, LRP1, CCT8, MVP, EPHX1, F12, MYCBP, DNM2, RPL5, RP2, PBDC1, PTBP1, APIP, TCN1, UCHL3, CTSH, LAMTOR3, TUBB6, EIF4E, DEFA3, TUBB8, ANXA3, PSMD6, FAM3C, HNRNPH1, RPN1, ENO1, MNDA, TMSB10, LRRC47, H1-2, DYNLT1, GLOD4, CDC37, HLA-A, RRAS, PTPRJ, CAB39, PLEKHO2, MYH14, RPS12, ARPC5, RACK1, CFI, FMNL1, RBKS, NAE1, S100A13, PSME2, EPHX2, SAMHD1, SFTPA2, RSPH4A, C4A, NMI, SPINT2, EEF2, ERICH3, RPL8, KLK10, DLD, PLBD1, HSP90AB1, ALCAM, MRC1, TPM4, TBCB, DOCK2, COTL1, WDR1, NONO, GNAQ, CANX, PPP2R2A, RAB7A, PTRHD1, LUM, APPL1, MAP4, FAM3D, STAT3, COPE, PPBP, DPYSL2, AK1, DYNLRB1, NHERF2, IMPA1, CSF1, UBE2I, GC, SDCBP, CYB5R3, GPD1, AARS1, AHCY, HK1, APEX1, CLEC3B, TIPRL, GAA, FOLR1, KRT13, GSPT1, PPID, PRKCD, IL6ST, S100A9, CXCL16, PIGR, DYNC1I2, MANBA, KRT10, SPTA1, SF1, AK2, GMFB, AGR2, CTSG, EML2, S100A10, AGL, RDX, GRHPR, SRP14, CACYBP, ACSL1, CFP, IGFBP2, NCKAP1L, RBBP9, CTSB, RPL9, FH, KRT4, CES1, STAT1, TGFBI, TLN1, KRT5, ACAT2, MUC5B, CDC42, RPS24, CAVIN1, RPL13, FKBP15, BAX, LSM2, AKR1C1, PSMC5, HADHB, LRRFIP1, PTPN6, CD74, ARPC2, RPL38, EEF1D, SARNP, HMGB1, FKBP4, UGGT1, RAB11B, APOL1, EHD1, CLTA, NHLRC2, PPP1R7, GCLM, SYK, UAP1, HMGB2, UGDH, ADH7, SERPINC1, LYPLA2, FGA, CUTA, DNAJA2, FCGBP, VTA1, CAP1, GFPT1, IQGAP2, EPB41L3, SIRPA, B2M, EFHD2, S100A12, PRDX1, PSMD11, MYH9, UBE2L3, BROX, REEP5, SKP1, ATP6V1H, C1orf87, RPS28, C16orf89, NPC2, ZYX, AHSG, PPP1R12A, HPX, PLIN3, FABP5, SMS, PDCD6, PRTN3, RPL15, PRSS8, CCDC6, CPN2, A2M, CUL1, FAH, CNTN1, RPL14, ACOT1, SERPINA4, LGMN, PLAA, RPS18, PLD3, XRCC5, FLOT1, MCEMP1, GCHFR, RRBP1, ARG1, SNX6, TBCA, C1S, LPO, ALAD, HSD17B4, SERPINA10, PSMB1, CST1, S100A6, PSAP, CS, BOLA2, RPS6KA3, PPP3CA, SEC23A, CHI3L1, PAFAH1B3, SCARB2, RPS13, GDA, SCPEP1, PCBP1, LCP2, F13A1, ATP5PO, PPP2R1A, RPS10-NUDT3, OGFR, NSF, SGTA, RAB1A, SOD2, RPS3, CREG1, ARHGAP18, EIF4B, LZTFL1, PSME1, RPS14, PILRA, HMGN1, TIMP1, H1-5, GSTT1, CDH1, CMBL, VTN, PTPA, IGFALS, CNDP1, NQO2, P4HB, TMSB4X, ITGB2, APOA4, PTGDS, FUBP1, ALOX15, ALDH7A1, PCNP, ITIH1, TPD52, PDCD5, NCF4, GPLD1, TCP1, CGGBP1, WBP2, VWF, TAF15, RAP1B, CD9, DPP4, NME1, SAA1, RO60, PSMA3, HSPA4L, CRTAC1, IFI30, MYO1C, RPL10A, SCRN1, SERPINF1, SUMO2, SFTPD, FBP1, SERPINB8, PSMD12, COL6A3, EPS8L2, PTMS, MB, PCMT1, IGK, PSMA4, NAGK, B3GNT2, IFT74, LACTB, MPI, MARCO, APOC1, ACP1, RPL4, FCGR2A, PDCD10, TXN, BPIFB2, PYGB, OLFM4, HK3, KPNA4, PLEK, CD14, H1-0, MYDGF, DCPH1, MPO, RPS4X, PTPN12, APPL2, SWAP70, MSLN, SEPTIN9, TPMT, FIS1, USP8, AMY1A, PSMD9, LTF, TMED10, KRT19, HINT1, GLRX3, CARHSP1, AGT, SNX5, AXL, ANXA1, USP14, ITIH3, RPL31, FABP3, GNB2, PLA2G7, FKBP5, CACNA2D2, GRN, HPRT1, PTPN11, KRT8, CCL18, FUCA1, AZGP1, RNPEP, RAN, STXBP2, HGFAC, CNN2, PSMD13, TALDO1, ANXA11, ACADVL, RANBP1, GART, SRSF1, MUC1, SCGB1A1, NT5E, BASP1, PGM1, RPLP2, HSPH1, GSTM2, PAICS, CD59, YWHAZ, PRR4, RCSD1, CHMP2A, SFTPC, CNTN6, LHPP, IFT27, NSFL1C, FERMT3, GRB2, GDI1, PSMB7, HYOU1, CNBP, DAP, HADH, DENR, CST6, KHSRP, LGALS1, ABRACL, C4B, ICAM1, AGR3, DNAJC5, HLA-DRB1, XPO1, RTRAF, CRYM, GLTP, EPS8, MYOF, ORM2, CD44, MAPRE1, PRKDC, PPIL3, PEA15, CRIP1, SERPING1, PAM, RPS20, GSTP1, MAPRE3, RPS15, HBA2, XPNPEP1, EML4, ACYP1, OXSR1, PLEC, MTHFD1, PAK2, APOD, ADPRS, H2AC21, TWF2, RPS9, RNASET2, SLC44A2, ALYREF, AFM, MYO6, PRDX3, ENOPH1, AZU1, STRAP, C6, SLC44A4, KRT14, KPNB1, MAP2K1, BLVRA, ILF2, MMP2, LPXN, PGLYRP2, TAGLN2, PSMA5, TUBA4A, LOC102724971, CHMP2B, LAMP1, ALOX5, MTAP, UFC1, CHMP1B, RAB5C, QNG1, APOB, C8B, ELOB, ACTR3, ARPC3, GMPR2, COLGALT1, LRG1, MAPK1, PPCS, VAT1, GALM, PROS1, PGD, KLKB1, MFAP4, GMPPB, EIF4A2, KRT7, SEPTIN11, FCER1G, RBP4, NPEPPS, SERPINB3, CHMP4B, ATP6V1E1, SASH3, HMGN3, CZIB, DYNC1H1, CAND1, MYL6, APOE, CALU, PTGR1, PZP, CDH5, CD93, EPRS1, ST6GAL1, CEACAM8, PLTP, C2, CBR1, ARHGAP1, SFN, DPYD, CAPNS1, CPNE1, ADH5, TES, MDH2, NCEH1, SNRPD3, MMP7, PLS1, B4GALT1, COL1A1, KCTD12, LYZ, TUFM, FUS, DDX17, NAP1L1, ASL, CHMP3, HPR, NPEPL1, MYO1A, VDAC1, FAM120A, NMT1, ACTR2, EDF1, MMP9, HEBP1, RPL30, AKR1B1, IGH, S100A16, UFM1, MSRA, IST1, ADGRF5, LXN, CTBS, GBE1, SCFD1, CAST, CP, ACTN1, GSTA2, ACTN4, HEXA, IGL, IFIT3, BCAS1, GNA14, ATP6V1C1, KARS1, PLXND1, RETN, C1QBP, NARS1, PSMB6, RPL22, RBBP4, DECR1, ANP32B, IGFBP7, SLC38A10, PPT1, BKGD, UGP2, GNB1, GPX1, CAPN1, S100P, CLC, H3-7, MPPED2, ARL3, C8A, CPM, CRISP3, BAIAP2L1, TRIM25, CTNNA1, STEAP4, PPP6C, PACSIN2, LASP1, LPP, RARS1, CCT7, ANPEP, RPL27, RPS21, TIMP2, HBB, LDHB, CAMP, LGALS3BP, GMFG, CFHR1, FCGR3A, CD163, CFB, CORO1A, MACROH2A1, COPB2, ATP6V1G1, ILF3, SERPIND1, ARRB1, RAC2, VPS4B, PURA, HLA-DPB1, DIAPH1, C1orf116, GUSB, VASP, MUC5AC, HMGA1, HP, GPI, CHGB, RSPH9, NAXE, DAB2, AHSA1, HBD, ANXA6, ADAM10, SLC4A1, RPL34, ALDOC, TSN, COX5B, SNRPD1, MYL12B, RPS8, EIF3G, IMPDH2, MUC16, ACAT1, EVL, CSTA, PABPC1, YBX1, PRKCSH, YWHAG, ADIPOQ, PAFAH1B1, PSMD10, VPS26A, DDAH1, C1QA, BST1, TP53I3, LMNB1, MTDH, SFTPB, CSTB, COPS4, PEPD, CRKL, RSU1, ME2, DBI, VCAM1, LGALS9, ATRN, SERPINA5, NTM, TFF3, JPT1, CTSZ, SCP2, APMAP, CRIP2, SORD, ERP44, CARS1, KRT1, PAPSS1, EEF1G, ATP6V1B2, DMBT1, STK10, PGM3, PGC, SYNCRIP, PPIL1, VMO1, LYPLA1, NQO1, ANP32A, ATL3, ACO2, H3C15, TTN, GPRC5A, MANF, TXNDC12, QDPR, CCT6A, ADSL, ETF1, GPNMB, EIF3I, SERPINA7, RAD23A, CIB1, TPP1, CD5L, CETN2, CSK, TOM1, LRPAP1, FASN, GALNT6, STX7, ASAH1, KNG1, NIT1, AP1B1, GPD1L, SOD3, NUCLEOLIN, KHDRBS1, SSB, UBQLN1, CLTC, TRIM28, COPA, EIF3F, HAGH, GTF2F1, SKIC8, SPTBN1, COMP, PA2G4, APOH, PFN2, PREP, STOM, RNH1, SDF4, HNRNPL, PSMB5, F10, PITPNB, DPP7, HIBADH, WASF2, EIF2S1, ITGAM, GFUS, KRT18, CPN1, ENO2, APEH, RPL11, PRKAR2A, APOC3, SLC25A5, PON1, IL18, ESD, ACYP2, NUTF2, AMBP, RPLP1, ACAA2, ERICH5, C7, ATG7, TIGAR, MAN1A1, ECH1, EFEMP1, FSTL1, GLRX, CSRP1, AMY2B, PSMB9, SNX12, RPE, EHD2, AKR1C2, RCC2, SERPINB6, PGLYRP1, CFHR2, SCGB3A1, HEBP2, POSTN, KRT9, C8G, CORO1C, PDCD6IP, LMNA, CHORDC1, PPP2CA, ACTG1, C6orf58, CRP, WARS1, PLG, ACE, DDX1, TF, APOA2, SPARCL1, CNDP2, SLK, TAGLN, JCHAIN, MIF, SLC3A2, C9, FERD3L, C1QB, VAPA, DDX3X, RPS7, RRM2B, RPS6, SPR, PIN1, LBP, AP1G1, EIF3L, HABP2, CLIC6, HNRNPC, DNAJC8, HMGN2, CYB5A, RAB14, RPL23A, BPGM, CCT3, FBLN1, UBE2V2, FCN1, VAMP8, RPS23, ALDH2, HSPA2, GCA, LANCL1, IDE, COPZ1, GNA11, CAT, EWSR1, EFNA1, CRYZ, PCNA, PLXDC2, NUDT9, CLIC2, ALDH3A1, THOP1
Column: EMMM-13-e12871-s002.xlsx-TableS9_meta_lung_function_regr-Gene_names

Genes (1035): TGOLN2, LUM, TMED10, RPL8, PROS1, SEPTIN2, PEBP4, CAP1, ACP5, HMGB1, F13B, HABP2, CAST, S100A12, PTPA, RPS14, SNX5, HNRNPL, FCGR3A, S100A8, ADA2, GSTP1, PBDC1, MNDA, FSTL1, PDCD5, PPP1CA, SLC25A5, LASP1, CRYZ, MX1, CAPN1, KTN1, DBI, ALPL, CLIC4, PSME2, ARHGAP1, PSMB10, DMBT1, FCGBP, GMFB, CAPZB, GSTM2, PSMD11, PON1, LYPLA1, SCP2, CST4, NAPSA, IQGAP2, ADGRF5, RPS23, SNX12, SEPTIN11, MUC16, B4GALT1, GYG1, KLKB1, TRIM25, GPD1, TCN1, CNDP1, ACAT1, SELL, DPP4, LDHB, XPO1, ITPA, C19orf33, EEF2, RO60, FLII, AK1, ATP6V1H, FASN, PGLS, SLC44A2, GFUS, PRKCD, C5, SRP14, BTD, RPS9, GSPT1, COL6A3, SNAP23, SAMHD1, ITIH2, CCT3, LYN, PSMD3, IMPA1, GMPR2, PGLYRP2, NYNRIN, RPL11, LRP1, UBE2I, CCL18, CACYBP, MPPED2, NPEPL1, CIRBP, GPRC5A, MAP2K1, MMP7, PODXL, CIB1, FAM3D, ITGB2, ARL3, MCEMP1, LTA4H, TLN1, BCAP31, CRYM, IDH2, GPI, BIN2, C16orf89, ILF2, GTF2F1, RUVBL1, PCOLCE, PSMC4, C7, PRDX3, MMP9, PPP6C, PRPS1, ESD, STEAP4, GDI2, UGDH, SFTPA2, FAM3C, AXL, FAM107B, PSME1, EHD4, PLS3, EEF1D, ARPC2, RNPEP, PEA15, ITIH1, MAT2A, ERICH3, CUTA, RBKS, RSPH9, PCBP2, CYFIP1, XRCC5, SERPINB5, PITPNB, ALDH3A1, APIP, NUTF2, CAB39, C2, MUC5AC, KARS1, RPS12, S100A13, AHNAK, SCARB2, SPARCL1, AHSG, PSMD1, SCGB1A1, STOM, CFHR2, RDX, ORM2, FIS1, ALDH2, HMGN2, FAH, HMGN1, CRTAC1, DAG1, CAMP, PA2G4, RPS11, KRT10, RPL18, HNRNPA0, CLIC6, GCA, SERPINF2, MVP, KYNU, PFN1, STAT3, CNTN1, APOA1, MSMB, NQO1, CPN1, KRT1, LMAN2, ATP1A1, RP2, GAA, TXN, PSMD9, GOT2, CTSB, LGMN, DYNLRB1, CDC42, MYH9, GDI1, VAPA, MPI, ALDH3B1, SERPING1, EIF2S2, AGT, TIPRL, HBB, GPD1L, DCPH1, ANP32A, CORO1C, CCT7, KPNB1, EIF3I, APOH, PPP2R2A, VAMP8, VSIG4, MB, ACYP2, HCLS1, PPID, SFPQ, SNX3, ACTN4, KRT2, CTSS, FCER1G, ARPC1B, FLNA, SERPIND1, EML2, WFDC2, ALB, C1QC, ACYP1, ERH, TPT1, CST6, LCP1, C9, PIR, C8G, SERPINA5, AGA, PSMB2, ATP6V1A, RPL23A, YBX1, S100P, PGM3, GNB2, SUGT1, S100A10, CRIP1, PCMT1, C4BPB, TES, MAPRE1, TPMT, RPS3, KRT4, UFM1, MANF, RAB7A, PGD, ANP32B, APEX1, GART, S100A16, PDCD6IP, RETN, WARS1, UGGT1, RPN1, SPR, GGH, MYCBP, CLIC1, DDB1, F11R, BROX, AIF1, CRIP2, DENR, MARCKS, ENO1, BCAS1, APOB, NPC2, TXNDC17, CYBB, STRAP, QNG1, PSMD6, NCF4, VCAM1, PLXND1, FKBP5, RSPH4A, TAF15, C1orf116, LSP1, ARPC3, PLTP, ALDH7A1, BASP1, KRT13, ANXA6, MARCO, HSD17B4, CDV3, ABRACL, RTCB, HPX, NAGK, SERPINB10, PAFAH1B1, CHMP2B, RPS21, AZGP1, LHPP, VASP, RPS17, PSMA6, SFTPB, C4B, IL18, YWHAZ, PLD3, IGFBP2, IGH, PABPC1, GC, LIPA, PAICS, YARS1, GPX3, ACAA2, HSP90AB1, ETF1, CALU, MDH2, CDH5, TPP2, F13A1, H1-5, CAPZA2, HNRNPC, PSMA2, PGLYRP1, LYZ, LOC102724971, EIF4B, RPS24, NME1, SERPINA10, DYNLT1, KRT18, RCC2, KLK10, COPA, PLEK, CSTB, F10, PPIL3, RPS5, NTM, SYNCRIP, MMP2, GSTA1, RBM3, FKBP3, AKR1C1, PGM1, PYCARD, C1R, PTGES3, FNTA, CHIT1, HSPH1, DYNC1H1, GNPDA1, FABP3, NT5E, PRR4, ERP44, RPS8, ADISSP, NSF, COPB2, KCTD12, COTL1, APOD, COPB1, HDGF, FTH1, ATOX1, POSTN, CLEC3B, CEACAM8, A2M, SPTAN1, PIGR, KRT72, DLD, LAMP3, EWSR1, ADIPOQ, PUDP, GPLD1, CAPNS1, WDR1, REEP5, AKR1B1, PDIA6, PPA2, CD47, KRT19, GBE1, HAGH, ETFA, ITGB1, AP1B1, VDAC1, SERPINA1, RPS3A, LMNB1, TUBA1B, RPE, TIMP2, C8B, IFT25, ACE, GCLC, CDH1, RNASET2, HMGN5, C6, CNTN6, HINT1, GLO1, TF, CSE1L, ARG1, EFHD2, GUSB, MUC1, DBNL, LCN1, NPEPPS, ARPC5L, RPS28, YWHAH, S100A6, ARHGAP18, MCTS1, CEACAM6, CXCL16, ACTN1, CACNA2D2, TFRC, B3GNT2, MPST, CPNE1, LZTFL1, MYO6, TUFM, CFH, DNAJC5, NARS1, LGALS1, BLVRA, FH, MTHFD1, ANXA7, DPYSL2, RPS4X, TP53I3, NPM1, CSTA, PSMA3, PLXDC2, APEH, TMSB4X, AGR3, FUCA1, APOL1, RAB11B, HEBP1, C4A, VAT1, H3-7, SERPINA6, CALML5, S100A9, KHDRBS1, SARNP, FBP1, RNH1, SERPINA4, CFB, CHI3L1, CHMP2A, AHCY, FHL1, JCHAIN, CZIB, PGC, AHSA1, TIMP1, SLC3A2, S100A2, ARHGDIB, HMGA1, CTBS, DNAJA1, USP5, NHERF1, RPL6, HBA2, SSB, LPO, ATRN, DARS1, KLK11, RCSD1, HPR, CSRP1, RAB5C, MYDGF, DECR1, EIF4A1, PTPRC, PLG, APOA2, YWHAQ, SFTPD, H3C15, KRT14, TIGAR, TTN, GLRX, ANXA3, IFT27, ALYREF, KNG1, CAVIN1, CST3, CXCL1, TSN, CCT8, LAMTOR3, MAPK1, PSAP, CD14, PSMB1, RUVBL2, SNRPD3, SWAP70, DNALI1, BAIAP2L1, VTN, FABP4, GFPT1, PGM2, SERPINA3, LBP, ACTG1, QDPR, PSMB4, PLEC, CSF1, SCRN1, MYL12B, PSMC5, ACTR1A, HK1, EEA1, SIRPA, PPIL1, CPN2, PACSIN2, PLIN3, ACADVL, FABP5, PPP1R7, COPE, OLFM4, WASF2, EPS8, TPD52, TMC5, RPL27, IGFBP7, IMPDH2, STMN1, HNMT, BPIFB1, GCLM, ATG7, COMT, C1S, FDPS, CORO1A, PFKL, PYGL, FERMT3, ALCAM, HADH, PCBP1, BAX, CD59, RPS25, GALNT6, PCNP, DAB2, RPL5, NUDT5, MAP4, RPL15, BDH2, MTAP, RPS18, GRN, TCP1, GMFG, BPGM, SNX2, ACOT1, RPL10, GSTA2, ADH1C, SCGB3A1, ELOC, CD55, PPT1, TMSB10, SNRPD1, BST1, NMT1, AGR2, DNAJC8, HBD, ATP6V1E1, P4HB, PYGB, SHTN1, KHSRP, LAMP2, NAP1L1, ECH1, RAP1B, TBCA, NSFL1C, CHGB, PSMD13, PRSS8, UFC1, MSLN, SERPINA7, EHD1, PTPN6, HADHB, PECAM1, ARPC5, SMS, VDAC2, GRHPR, KRT7, RBP4, AKR1B10, GNAQ, CFP, AKR1C2, HLA-A, BPI, PSMD12, SND1, EVL, F12, NHERF2, EEF1G, NAPA, COX5B, PSMA4, ILF3, PTGDS, ALOX15, CAT, HADHA, EFEMP1, NAXE, HSPA6, ACTR2, HEXB, SRI, CES1, PLBD1, STXBP2, EDF1, CRKL, RACK1, DNM2, RSU1, PTGR1, PLS1, SFN, APOC3, PTBP1, RRBP1, GM2A, ADH5, PSMC2, YWHAG, SOD3, BAIAP2, SPTA1, HSPD1, RPL30, AFM, ANXA1, GNB1, LXN, ECM1, NAE1, CHMP5, NEO1, PTPRJ, OSTF1, SERPINC1, SERPINF1, BKGD, CANX, ENOPH1, CRP, CD44, RBBP9, COPZ1, GSN, HNRNPAB, PPP5C, NUCLEOLIN, TXNRD1, VPS4B, FCGR2A, STAT1, RPS10-NUDT3, CTSG, EIF4A2, PMM2, RPLP2, CLTC, ACP1, ELOB, AK2, CLU, KRT9, ST6GAL1, PFN2, CXCL17, NONO, LRG1, PFDN5, RAD23B, NQO2, SFTPC, PPP2R1A, MYL6, PSMB7, USP8, IGFALS, C1QB, ME1, GLRX3, SERPINB3, VPS26A, LGALS3BP, GSTT1, IGL, CD163, SLC44A4, TFF3, S100A4, DDAH1, TALDO1, PSMA5, PRKAR2A, CLC, RPS19, ITIH3, VTA1, TPP1, CNN2, CLIC2, AMY2B, GPX4, TSTD1, COX4I1, EML4, ALDH9A1, SCPEP1, PREP, CLIC3, RPL10A, RARS1, AKR1C3, LMNA, CAPZA1, FGA, C1QA, FOLR1, PSMC3, ACAT2, AZU1, GLOD4, CNBP, CBX3, SUMO2, CS, SKP1, EPS8L2, PSMB3, LRRFIP1, MYO1B, KRT8, ENO2, RPL4, FUBP1, SPINT1, EPRS1, CDC37, CTNNA1, PIP, SEPTIN9, MPO, HYOU1, TGFBI, ALOX5, TBCB, CARS1, C8A, CTSH, GNA11, CCT6A, PDCD6, SPTBN1, ITGAM, CARHSP1, PAM, CP, COMP, C4BPA, PSMB9, ASAH1, MYH14, CSF1R, C6orf58, APOA4, DYNC1I2, ACO2, KRT5, EHD2, CPM, CPB2, C1QBP, ASL, TWF2, GALNT5, H1-2, AMBP, HPRT1, GCHFR, USP14, ARRB1, XRCC6, NCF2, RAB14, SCFD1, RAB1A, CBR1, UAP1, GPX1, SERPINB8, HLA-DRB1, BCHE, CTSZ, RPL12, ADSS2, HP, RPLP1, MYO1C, PTMS, HEBP2, FBLN1, CFHR1, EPB41L3, RAN, BANF1, APOC1, GABARAP, B2M, SERPINB6, CHMP1B, PSMD10, FKBP4, RPL14, PAK2, PPBP, XPNPEP1, HMGB2, MIF, CLTB, MAN1A1, FUS, DIAPH1, SLPI, UCHL3, ICAM1, BLMH, BOLA2, SORD, GMDS, ENSA, IST1, DDX17, KPNA4, TWF1, APOM, EIF3L, PEPD, ACTR3, CASP1, PRKCSH, TUBB8, SNX6, HEXA, PVR, ALDOC, RPS6, ANPEP, DUSP3, RAD23A, MRC1, CRISP3, PRDX1, SUSD2, EIF5, CYB5A, PDAP1, RPS20, NAP1L4, DDX1, COPS4, DCD, MYOF, CETN2, AGL, CHMP4B, EFNA1, GRB2, SDCBP, APRT, DEFA3, S100A7, SRSF1, CAND1, RPL22, IL6ST, ANXA11, RPL13, CNDP2, SLK, ATP6V1B2, ZYX, UGP2, VARS1, RPS7, SOD2, IDI1, AARS1, IGK, CPPED1, STX7, CD5L, CLTA, ATP6V1G1, NUCB1, CFI, HRG, APOE, MACROH2A1, PRTN3, ADH7, HK3, RANBP1, PSMD14, LTF, RAB10, CD9, NIT1, PZP, LAMP1, AMY1A, DPYD, H1-0, CCT4, HNRNPH1, CPNE3, GPNMB, TAGLN2, GALM, F2, PPP2CA, RAC2, PTRHD1, PFDN2, BPIFB2, G6PD
Column: EMMM-13-e12871-s010.xlsx-Dataset_EV5_BALF_proteomics-Gene_names

Paper: PMC8033531
